Paper: PMC3002799
Source: Rummagene, which extracts columns of genes from supplementary tables. Genes are given as human symbols even where the study used another organism, and not in the table's order.

Column: scipharm.2010.78.363.nxml--Formulation
Caption: Vinpocetine tablets were prepared by direct compression technique according to the compositions presented in **Table 5**  Composition of vinpocetine sublingual tabletsF1F2F3F4F5F6F7F8F9F10
Genes (5): ATP5PF F2 F3 F7 F8

Column: scipharm.2010.78.363.nxml--Formulationa
Caption: Vinpocetine tablets were prepared by direct compression technique according to the compositions presented in **Table 5**  Composition of vinpocetine sublingual tabletsF1F2F3F4F5F6F7F8F9F10
Genes (8): ATP5PF F10 F2 F3 F5 F7 F8 F9
